Paper: PMC3654938
Gene lists read by software from the paper's tables and supplementary files (Rummagene). Names were converted to human gene symbols, whatever the organism studied; row order is not kept.

Column: 1471-2156-14-42-S3.xlsx-Sheet1-Unnamed_5
Caption: the quality control criteria, 505 out of 511 birds in the F2 population and **3**  Additional file 3: Table S2SNPs associated with antibody response to Newcastle disease virus (P<1.00×10-4)  Click here for file
Genes (13): CD247 DCAF6 EPHA6 GART GRIK1 HUNK ITSN1 NCAM2 PHLDB2 ROBO2 SCAF4 TIAM1 ZFAND6
